Paper: PMC5924621
Gene lists read by software from the paper's tables and supplementary files (Rummagene). Names were converted to human gene symbols, whatever the organism studied; row order is not kept.

Column: v1.xml-Table_1-Unnamed_0
Genes (5): CCL2 CD40 IL18 NLRP1 NLRP3
